Paper: PMC13722963 (part 1 of 2)
Source: Rummagene, which extracts columns of genes from supplementary tables. Genes are given as human symbols even where the study used another organism, and not in the table's order.

Column: v1.xml-Table_1-Nearest_Gene
Genes (20): FNDC3B, MVB12B, BICC1, RNLS, CELF2, AFAP1, PGAP6, NFIA, FBXO46, LTBP3, TM4SF19, LRMDA, MSI2, TMCO1, LOXL1, DNM3, LATS2, ANGPT1, CEP112, TFAP2B

Column: v1.xml-Table_2-Gene
Genes (7): AFAP1, LRMDA, BICC1, ACP2, LOXL1, MAP7, TFAP2B

Column: iovs-67-12-65_s002.xlsx-Table_S7-Unnamed_1
Genes (225): FGF5, ITCH, ANXA8, CGAS, COQ8A, THBS4, FBXL20, SUGP1, TGFBR1, SMG1, TMEM102, ACTR1B, SIGLEC15, BMP3, FAM234A, FXYD2, GJD2, PTPRK, ST8SIA1, VRTN, MYO1D, PGAP3, BLOC1S1, NPM3, TRIM8, NIT2, ARPP21, RALY, C7orf25, CYP26C1, PRSS3, ANTXR2, TSSK6, EIF4E2, SUOX, SCARA3, GLIS3, DNAJB5, SAMD1, ARL3, ACKR4, CR2, ATP1B2, CHRND, AP5B1, CBX1, MAP4K4, RBFOX1, KCNT2, PGAP6, CHRNB1, MYRF, COL10A1, EBPL, MRPL28, CFAP299, ZBTB4, CNNM2, ZNF14, FYCO1, MLF2, PTGES3, PNMA1, BCL2L11, FRMPD2, CALHM6, PSTPIP1, PMEL, ACP1, C2CD5, EIF2S2, FAM110C, KCNQ5, INPP4A, TMEM98, CDK12, ATP13A1, NOP10, CDKN3, TJP2, MAP3K11, C1GALT1, DAGLA, IL23A, CYP4X1, MAU2, EHBP1L1, RBMS2, LNP1, ZIC2, GATAD2A, SIPA1, DNAJC13, PSEN2, CD55, ZNF462, HTRA1, ADGRL1, BICC1, ARMS2, BMP4, XCR1, ASB13, RORB, KPNA3, LRP1, IKZF4, PLEKHA1, NOD1, TIGD1, COL15A1, CIB2, PKIA, PDE11A, TM6SF2, PDE6D, DEFB124, GDF10, PDZD7, CEP250, KCNQ4, ABCD4, PTEN, SLC68A1, HMG20A, MDM4, GIGYF2, ARL6IP1, SCLT1, VMA12, GPD2, WDR86, NPAT, ZNF488, MKX, ALKAL2, EFEMP1, TMEM97, ACTR1A, PSTPIP2, LOXL1, SLC35G6, LRPPRC, GGACT, ARK2C, MAP3K5, MMACHC, TOX, TSPYL4, RIOX1, PRKACA, PDIA2, IFNGR2, SLC17A5, IFIT3, KCNMA1, AXIN1, EMC4, ASB1, DGKA, SETBP1, SH3YL1, HAPLN4, TFAP2B, LY6G5B, MAP7, ATM, PPP2R1B, NDUFAF1, PCCA, CFHR4, TMEM72, SUFU, RBP3, NINL, AKR1A1, ATP5MK, YJEFN3, EFHD1, CSF3, PRSS56, CILP2, ANKRD36, RDH5, GMIP, LRRN2, RPL41, MISP3, USP40, ACAT1, ZC3H11B, FAM13A, WASF3, SP6, EXOC6, CLU, PPP4R3B, KATNAL1, UBXN1, C11orf65, TRIM13, DSCAML1, CNDP2, NRF1, FAAH, CFH, ZBTB38, PSMB3, GPR15LG, C8orf33, VCP, RBM45, SMAD3, DYNC1I2, ARL14EP, ACP3, AP3D1, ACTC1, SLC39A9, LRMDA, PRDM8, OVOL1, SLITRK6, RGR, PSMC3

Column: iovs-67-12-65_s002.xlsx-Table_S8-Unnamed_1
Genes (117): TRIB2, GCAT, HLA-F, MAPT, ANKH, TCF12, PRRT1, STAM2, ANGPTL2, DDX17, MAP7D1, PCNX4, SLC2A8, BMPR1A, CLIC5, PLEKHM1, ZNF280D, ZNF408, HMGXB3, PPP1R18, WLS, PPP1R11, FMNL2, FANCE, DHRS7, LOXL1, PRSS23, GARNL3, MAP7, LRMDA, ABCA1, TMEM140, AFAP1, BANF1, C14orf39, MTAP, CAV1, TRAPPC3, SEMA3E, FAM227A, RTL10, JOSD1, TMCO1, KALRN, AGO1, GABBR1, TES, MEAF6, DDB2, FBXO32, LMX1B, VCAM1, ZNF503, CFAP300, TRIOBP, GNL2, EEF1AKMT2, SNIP1, CCHCR1, MGST3, PXT1, IPMK, HLA-G, H2AC20, GALR3, TRIM26, STK38, GPR88, ALDH9A1, CBY1, MOG, LRRC55, TLCD5, PAWR, SLC2A12, ABLIM2, FIBP, TXNRD2, CTTNBP2, KANSL1, RNF5, ME3, HLA-C, CPZ, COL8A2, PPM1A, ARL6IP4, GRPEL2, RPP21, CELF2, ZNF638, F2, CAV2, MYBPC3, RALGPS1, GAS7, GTPBP1, SCTR, ARHGAP1, BICC1, ITPRIPL1, EFEMP2, ARHGEF12, YAP1, CDKN2B, WNT3, SPI1, COL11A1, GNAL, LRRC37A, SIX6, ISLR2, TRIM31, CADM2, SLC71A1, TRIM40, LRP4

Column: iovs-67-12-65_s002.xlsx-Table_S9-Table_S9_Significant_results_of_JTI-PrediXcan_analysis_of_myopia
Genes (228): RBFOX1, VMA12, RGR, PGAP6, LRP1, TJP2, BLOC1S1, PKDREJ, DSCAML1, ALKAL2, TRIM8, LPAR2, GATAD2A, USH1C, GGACT, CILP2, TGFBR1, PFKFB2, DSE, C8orf48, FRMPD2, CEP112, POLR2A, ACP1, TOX, AFAP1, CEP164, MRPL28, PIK3R3, CA8, C19orf67, HAPLN4, TMEM98, PSEN2, ARL6IP1, SLC68A1, ARL3, PRDX1, VIPR2, CEP250, PDE11A, ATM, SNTG2, CFAP299, SMOC1, ARMS2, SCARA3, PCCA, TCF7L2, CYP26A1, AXIN1, SIPA1, ALDH3A1, MAP7, MRPL11, DAGLA, ZBTB4, BCL2L11, SUFU, TFAP2B, KCNT2, C11orf65, RDH5, NOG, HTRA1, DDX43, ARL11, SPATA31F1, ACKR4, CTDSP2, ANGPTL1, CFH, ANKRD28, PTMA, NFS1, CCR9, PDIA2, PAPLN, FXYD6, CUZD1, ORMDL2, ZNF281, GMIP, CD63, KCNJ11, CHRNB1, FLOT1, CBX1, HP1BP3, ASB13, METAP1D, MYO1D, SLC8A3, DEFB124, CYP26C1, MAU2, SP6, SUGP1, RAB5B, MTX3, ZNF488, SIK2, HAT1, KATNAL1, RBM45, PRSS56, ZNF14, CNOT10, ALG9, HSPB2, MDM4, MMP19, ESYT1, PBX4, NPAT, AP5B1, ATP13A1, SH3YL1, EIF4E2, FYCO1, GSDMB, SDCBP, NOD1, ATP5MJ, CHRND, MISP3, OVOL1, DCLRE1C, CR2, ECEL1, CLU, RPS15A, ZNF462, PPP2R1B, NDUFA13, CD55, PRDM8, RASGRF1, LDB1, AP3D1, BICC1, WNT7B, VCP, DPF3, SUSD5, PMEL, PITPNB, ANTXR2, ZIC2, CDK2, CPNE1, FGF5, C1GALT1, IKZF4, LZTFL1, TDRD9, CCSER2, TSPYL4, CTSZ, CDK5R1, ZPBP2, PDCD6IP, DGKA, EXOC6, EFEMP1, DDIT3, BMP3, SARNP, SLC39A9, ABCD4, STAT6, RASA2, PTGES3, HBZ, MAP3K5, ZC3H11B, INPP4A, ARL6IP6, PGAP3, ORMDL3, EIF2S2, KPNA3, KIF2C, GJD2, SLC25A45, LAMA2, ACTC1, SIX1, GPD2, LHB, PCBP3, FAM110C, PTEN, ZBTB38, FXYD2, EFHD1, CHP1, TEAD1, GNGT2, ITPKB, BMP4, FAM25C, ACAT1, FAM13A, ZFP2, KCNQ5, LRRN2, TM6SF2, LURAP1, CDK18, NIN, MAP3K11, TRAF1, YJEFN3, C2CD5, EBPL, TMEM72, GIGYF2, SAMD1, GRAMD1C, CALHM6, CNDP2, SLC35G6, THBS4, PRKACA, TSSK6, DNAJC13, ARHGDIG

Column: iovs-67-12-65_s002.xlsx-Table_S9-Unnamed_1
Genes (229): ALDH3A1, PDIA2, VIPR2, RDH5, LZTFL1, PTEN, ITPKB, CNOT10, DPF3, PDE11A, ARL3, PBX4, PITPNB, ABCD4, FLOT1, LRP1, GSDMB, TSPYL4, USH1C, PFKFB2, DEFB124, ZIC2, FAM25C, SLC35G6, CILP2, RASGRF1, MTX3, HBZ, MAP3K5, LPAR2, DDIT3, TSSK6, PGAP3, CDK18, GPD2, TMEM72, ANKRD28, ALKAL2, CD63, AFAP1, LURAP1, CHRNB1, PPP2R1B, INPP4A, FAM13A, SAMD1, PMEL, C19orf67, BMP4, SMOC1, ANGPTL1, VMA12, FXYD2, CYP26C1, AP5B1, C8orf48, TFAP2B, ACKR4, MRPL11, GATAD2A, ASB13, ZC3H11B, MDM4, CTDSP2, CFAP299, FYCO1, FRMPD2, OVOL1, KCNJ11, MAU2, NFS1, GIGYF2, DCLRE1C, MAP7, HM13, PRKACA, CD55, KIF2C, BMP3, MISP3, ACP1, CA8, PGAP6, MMP19, TGFBR1, RBFOX1, ARL11, HSPB2, SPATA31F1, NDUFA13, SUGP1, CDK2, NIN, KPNA3, PSEN2, ALG9, PRDX1, TM6SF2, HTRA1, CHP1, GMIP, RPS15A, FXYD6, NOD1, PTGES3, ANTXR2, KCNQ5, YJEFN3, SARNP, HAT1, VCP, C1GALT1, ZBTB4, PCCA, CYP26A1, EIF2S2, EFEMP1, WNT7B, LRRN2, IKZF4, ARHGDIG, SIPA1, SIK2, ARMS2, SCARA3, LDB1, EIF4E2, LHB, DGKA, GGACT, SH3YL1, ACAT1, ZNF462, C2CD5, RBM45, MAP3K11, PDCD6IP, TDRD9, ORMDL3, CCSER2, CEP112, SLC39A9, BCL2L11, TRAF1, EBPL, AP3D1, EFHD1, ESYT1, BICC1, CPNE1, PRSS56, TCF7L2, KCNT2, MYO1D, ZNF488, PRDM8, SLC68A1, CDK5R1, ZBTB38, HAPLN4, STAT6, ATP5MJ, ARL6IP6, DSE, ZNF14, METAP1D, ZFP2, SP6, RASA2, SDCBP, SUFU, ECEL1, CTSZ, AXIN1, TEAD1, ZNF281, FAM110C, ARL6IP1, CNDP2, HP1BP3, LAMA2, ORMDL2, GRAMD1C, PTMA, DDX43, CBX1, GNGT2, DAGLA, EXOC6, DNAJC13, KATNAL1, CLU, ZPBP2, PCBP3, CCR9, BLOC1S1, SUSD5, GJD2, ACTC1, CEP164, TOX, C11orf65, RGR, THBS4, CR2, PAPLN, CEP250, CALHM6, ATP13A1, CHRND, SLC25A45, TMEM98, ATM, MRPL28, CFH, TJP2, SLC8A3, NOG, SIX1, NPAT, SNTG2, PIK3R3, RAB5B, PKDREJ, CUZD1, DSCAML1, FGF5, TRIM8, POLR2A

Column: iovs-67-12-65_s002.xlsx-Table_S10-Table_S10_Significant_results_of_JTI-PrediXcan_analysis_of_POAG; iovs-67-12-65_s002.xlsx-Table_S10-Unnamed_1
Genes (120): PRSS23, BMP2, CSF1R, TRIM40, LRP4, SEMA3E, MNAT1, FBXO32, LRMDA, AP4E1, GALR3, DNALI1, ALDH9A1, ZNF280D, HMGXB3, GABBR1, TIGD6, THSD7A, BICC1, JOSD1, CADM2, SLC2A12, SRSF3, LTO1, CEACAM20, ZNF503, MAP7D1, NSF, YAP1, DDB2, NCDN, GAS7, CBY1, PPP1R11, CELF2, BANF1, ANGPT1, WLS, LRIG1, RPP21, PPM1J, CHEK2, GPR88, ARHGEF12, EMID1, LMX1B, ABLIM2, TRIM31, PDE7B, WNT3, SUN2, ARHGAP1, PAWR, DGKG, HLA-C, EEF1AKMT2, HIF1A, TSPAN11, MAPT, MVB12B, PXT1, AFAP1, KCNK7, TBX1, TMEM181, LOXL1, BMPR1A, PELO, CLIC5, MPHOSPH9, STK38, H1-0, ME3, SPINK8, SCTR, CPZ, SIX6, TRIM26, TRAPPC3, GNL2, COL8A2, ACP2, KANSL1, TMEM263, AGO3, DMC1, CTTNBP2, RALGPS1, CCT5, TEKT2, ADAMTS8, TES, TRIOBP, SALL1, ATAT1, CDKN2A, IFNA6, MEAF6, UACA, PITPNM2, FAM227A, MTAP, TLCD5, WNT9B, YY1AP1, ABRA, CAV2, MGST3, CDKN2B, GARNL3, TCF12, BCAM, TXNRD2, ANGPTL2, TMCO1, C14orf39, CAV1, FOXQ1, CFAP300, ZNF408

Column: iovs-67-12-65_s002.xlsx-Table_S11-Table_S11_Significant_results_of_UTMOST_analysis_of_myopia
Genes (162): WDR86, ZC3H11B, AP5B1, ACOT2, HP1BP3, CHRNB1, COL6A1, SHBG, ANKRD28, SIPA1, CRYAB, TMEM72, YJEFN3, TCF7L2, PSEN2, ARL6IP1, SLC47A2, CGAS, FYCO1, MRPL11, C1GALT1, GRAMD1C, CDH2, TDRD9, CFH, PRDM8, CHP1, LNP1, FBXL20, XCR1, FRMPD2, VRK2, TMEM98, LRBA, LOC124904411, TMEM69, CILP2, TIGD2, TSSK6, C2CD5, POGLUT3, WNT7B, ZNF281, CNDP2, BOLA1, SLC35G6, MDM4, SH3YL1, KCNT2, VCP, BCL2L11, FAAH, CEP164, ACP1, MRPL28, ACAT1, NDUFA13, ZNF462, RGR, TSPAN1, ZNF488, TFAP2B, USP45, PRSS56, RPS15A, TBX2, SMYD2, LRP1, GATAD2A, DSCAML1, PDIA2, ARL3, BLOC1S1, RBP3, GGACT, ATM, TGFBR1, GJD2, EFEMP1, CLU, C10orf120, COQ8A, GMIP, SLC25A12, CYP26A1, HEATR4, ACTC1, CSF3, SMOC1, CCR9, PMEL, ACOXL, BICC1, CHRND, PPM1K, PPP2R1B, RASGEF1B, KATNAL1, PSMC3, ZBTB38, NPAT, APOA1, RDH5, FAM13A, EIF4E2, ANTXR2, RFXANK, GRIN2A, C11orf65, THBS4, ARHGDIG, MAP7, RASA2, TM6SF2, RASGRF1, ATP13A1, SCARA3, SUFU, PLEKHA1, MAU2, MAP3K11, PCBP3, RBM45, PKDREJ, DYNC1I2, NEU2, AXIN1, HAPLN4, CXCR6, BMP4, DNAJC13, LPAR2, SUGP1, STAT6, PGAP6, ARMS2, DNAJB5, LINGO1, PGAP3, CEP250, SLC68A1, GRK1, VIPR2, ALKAL2, TIGD1, DEFB124, KCNQ5, GOLGA8A, ACP2, EXOC6, LZTFL1, FAM110C, EBPL, ZBTB4, GSDMB, FXYD2, CR2, KCNMA1, RAPGEFL1, CYP26C1, PDE11A, CD55

Column: iovs-67-12-65_s002.xlsx-Table_S11-Unnamed_1
Genes (161): SLC68A1, PRSS56, TIGD1, LRBA, YJEFN3, EIF4E2, GGACT, ACOT2, ATP13A1, KATNAL1, GSDMB, CEP164, BCL2L11, RGR, HP1BP3, LINGO1, CYP26C1, EFEMP1, POGLUT3, SIPA1, ACOXL, RASGEF1B, SLC35G6, NDUFA13, SCARA3, C2CD5, RBM45, GRAMD1C, COQ8A, TGFBR1, CXCR6, DSCAML1, CGAS, SLC25A12, EXOC6, ARL3, AXIN1, TDRD9, ZC3H11B, DEFB124, TMEM72, GRK1, CHP1, LRP1, PKDREJ, STAT6, AP5B1, PPM1K, MAU2, CD55, SH3YL1, FRMPD2, RPS15A, MRPL28, PMEL, TMEM98, CFH, NPAT, GJD2, TSSK6, CNDP2, ZNF488, DNAJB5, ACP1, ANKRD28, GRIN2A, PGAP6, PSEN2, RASGRF1, ARHGDIG, FYCO1, FBXL20, ALKAL2, CR2, SLC47A2, CEP250, VRK2, CSF3, ANTXR2, EBPL, TSPAN1, CLU, PSMC3, CHRND, PDIA2, ACAT1, TBX2, TIGD2, VCP, CHRNB1, FXYD2, DNAJC13, LPAR2, WNT7B, CCR9, KCNT2, KCNMA1, TCF7L2, ARMS2, ACP2, PRDM8, DYNC1I2, ZNF281, BICC1, WDR86, GOLGA8A, NEU2, C10orf120, CRYAB, TM6SF2, MAP7, PPP2R1B, PCBP3, RAPGEFL1, CYP26A1, LZTFL1, ARL6IP1, C1GALT1, FAM13A, TMEM69, ZBTB38, PLEKHA1, SMYD2, THBS4, BLOC1S1, FAM110C, RASA2, MRPL11, BOLA1, FAAH, KCNQ5, RDH5, SHBG, CDH2, ZBTB4, HEATR4, SUFU, VIPR2, USP45, XCR1, TFAP2B, ATM, SMOC1, ZNF462, ACTC1, C11orf65, APOA1, BMP4, PGAP3, MDM4, COL6A1, GMIP, RBP3, SUGP1, PDE11A, MAP3K11, CILP2, LNP1, GATAD2A, RFXANK, HAPLN4

Column: iovs-67-12-65_s002.xlsx-Table_S12-Table_S12_Significance_results_of_UTMOST_analysis_of_POAG; iovs-67-12-65_s002.xlsx-Table_S12-Unnamed_1
Genes (81): ARHGAP1, ARHGEF12, SLC2A12, EEF1AKMT2, LRMDA, MEAF6, LMX1B, TRIOBP, RALGPS1, GPR88, CTTNBP2, HLA-A, BICC1, COL11A1, GAS7, TRAPPC3, TXNRD2, SPI1, THSD7A, TFAP2B, FAM227A, KALRN, GARNL3, NSF, SEMA3E, GCAT, FMNL1, CADM2, PPP1R11, ZNF408, FIBP, EMID1, TRIM31, ACP2, TCF12, CDKN2B, BTBD18, GTPBP1, ANGPTL2, PACSIN3, KANSL1, CLIC5, RTL10, JOSD1, CDH11, ALDH9A1, CKAP5, CAV2, ARFGAP2, TOMM22, WNT3, POLR2F, AFAP1, CBY1, MVB12B, COL8A2, HLA-G, TBX1, TRIM26, LOXL1, C22orf23, C14orf39, MAP7D1, GALR3, ABLIM2, LRP4, RELN, TES, DGKG, LTO1, CRHR1, TLCD5, CAV1, GNL2, HLA-C, MGST3, TMCO1, ZNF280D, CSTPP1, HMGXB3, DNALI1

Column: iovs-67-12-65_s002.xlsx-Table_S13-Unnamed_1
Genes (111): SIGLEC15, SPRYD4, RBM45, MRPL28, CHRNB1, SLC68A1, SLC39A9, EIF2S2, CA8, TM6SF2, PDIA2, MYRF, IKZF4, ANXA8, PDE6D, PRKG2, ARHGDIG, SETBP1, OVOL1, FRMPD2, FXYD2, TSPAN3, AQR, BMP3, PMEL, CHRND, PRSS56, PDE11A, GJD2, SH3YL1, RPL41, CNDP2, GATAD2A, BMP4, RGR, KCNMA1, CFHR4, BLOC1S1, PCCA, ACP1, TMEM98, PPP4R3B, ACTC1, PTGES3, HEATR4, DAGLA, ALKAL2, RTN4, SLC17A5, NPAT, CATSPER1, RDH5, RASA2, SUGP1, MAU2, ZIC2, CLU, ANTXR2, TIGD1, DGKA, EFHD1, HTRA1, RBP3, ATP1B2, PRDM8, SIPA1, GGACT, USP40, VIPR2, EFEMP1, SLC25A12, ZBTB4, SPACA3, RORB, CGAS, TFAP2B, VRTN, CD55, CDK12, IL23A, UBXN1, DPCD, TMEM102, TOX, SCARA3, ITCH, FAM110C, ZC3H11B, HAPLN4, DSCAML1, TSPYL4, LRP1, COL10A1, ALDH6A1, LTBP3, AXIN1, KIF21B, FGF5, SUFU, BICC1, CDHR1, KCNQ5, ZBTB38, ARMS2, ARK2N, YJEFN3, ACAT1, EIF4E2, ZNF488, FAM13A, KPNA3

Column: iovs-67-12-65_s002.xlsx-Table_S14-Unnamed_1
Genes (42): CDKN2B, ABLIM2, GARNL3, TCF12, GPR88, AFAP1, RALGPS1, DHRS7, ABCA1, CAV2, SNIP1, DNALI1, TXNRD2, SIX6, TRAPPC3, SLC71A1, EEF1AKMT2, LRMDA, TMCO1, TLCD5, MOG, GAS7, MGST3, WNT2B, COL11A1, ZNF280D, TFAP2B, RTL10, TRIM40, PCNX4, LMX1B, ALDH9A1, ARL17A, BICC1, LOXL1, NSF, ARL17B, KANSL1, ARHGEF12, C14orf39, AGO1, FANCE

Column: iovs-67-12-65_s002.xlsx-Table_S15-Table_S15_Significant_results_of_MAGMA_analysis_of_myopia
Genes (1973): CNBD1, KCTD17, ANTXR2, KLHL10, HSPB2, CFHR2, MALL, CYSTM1, MCCC2, ATP13A3, KRT222, PRR35, EMP2, ANKRD36B, GHRH, ZNF514, TBC1D8, PKD2L1, CST9L, KRT25, LPAR5, RIOX1, CD46, SACK1H, PLEC, KRTAP2-1, CFL1, CRADD, DCBLD2, SHISA2, NUP54, AIF1L, BCAR3, TOP2A, DCAF4, RNF144A, PRTN3, IL17RA, LY6G6C, TMEM168, ST8SIA5, FANCG, SLC16A6, ABHD15, FREM2, KIF17, BORCS5, LAMA2, RCE1, TMEM132E, PRPF8, JAKMIP2, TICAM2, TNFSF12-TNFSF13, UBL3, RMDN3, OTUD7A, COLGALT1, ATG5, CFHR3, PSORS1C1, VWDE, FXYD6-FXYD2, FNDC3B, ZFP36L1, PPM1A, NDUFB1, AP5B1, RPL30, TAC4, PIGR, FBLN1, SAMD8, SEPTIN4, SPTA1, GAPDH, H4C15, TSPO, RBM27, QDPR, ABCF2, GRAP2, ZSWIM5, BPIFB6, UBE2R2, AKAP10, KCTD15, CHCHD1, ATAD5, TBC1D23, PRDX1, MTARC2, BRME1, RASGRP3, DHRS7, MDK, CST8, TNFSF9, DSN1, EPB41L4B, UBE2L3, MTX2, PPP1R9B, SLC37A4, OR13F1, VN1R2, TRIM49D2, RAB17, SLC12A1, ARB2A, FTH1, PHF21A, POU5F2, BDP1, POFUT4, VN1R5, VPS18, DFFA, LY6G6F, FRMD6, ANXA3, DYRK1A, ALDH2, CLRN2, KRTAP17-1, NPRL3, PRKD1, FDXACB1, HABP4, RNF135, FZD10, DLAT, LRRK1, CA5A, APOM, CHAC1, FERMT2, LRCH3, SLC24A5, NAV1, CCDC89, SHISA5, CD70, ZNF229, ACOT4, C1orf116, CRK, PACS1, PLK4, CEMIP2, KMT2E, WIPF2, TGFB2, CALML3, TPPP, ELANE, TPM1, PTPN5, MYBPH, CDH13, ACAD10, NYAP2, TASOR2, ACAD11, KRTAP2-4, MAF1, PAAF1, COA4, SINHCAF, ALOX15B, ITPR3, TMED2, RBL1, COMP, GAL3ST3, SDHD, HNRNPA3, TCF19, CDADC1, MAP3K11, SCUBE1, RAB11FIP3, KAZALD1, BCL2L1, HAPLN1, IGSF22, SPINT1, KDM5B, PUF60, NCR3LG1, TMEM69, TENM2, RBMS3, ZBTB4, CMYA5, S100A4, TMEM92, PRRC2A, KRTAP2-3, ALDH3B2, C1orf87, SLC25A13, ZNF488, LYPD1, IDH3A, LY6G6D, LZTS2, DTNB, FYCO1, SNX29, DNAH2, ARL17B, WNT7B, ARSB, ERICH5, PTGES3, FAM25G, RAD51C, EXT2, CIB1, KRTAP10-7, SPEN, BTG4, POU4F3, AQP4, RLN3, CDKL1, FARSA, SSH2, APOC1, MSH3, ST8SIA2, PARP10, CALB2, ABHD2, RNASE3, FIGLA, WAPL, CDO1, TARS2, EPB41, IL24, ROS1, GAD1, DLX4, CCL8, PDE7B, ASF1B, UBE3A, ALDH6A1, POTED, B4GALT1, SPATA31F1, CCR7, NR5A1, COPS7B, PDE10A, NSMAF, MAPK8IP1, BLOC1S1, TKT, CLMB, GRM3, ARPC2, SERPINE3, PRDM8, PTPRT, CD55, SDK2, ZNG1F, MN1, NEGR1, AIRE, ATP13A2, FXYD2, MCL1, DPF3, SAXO2, CD276, NT5C3B, NOS1, NME2, DNM3, BAMBI, INIP, GPC5, CTSW, UTP14C, HS3ST3B1, DNAJC17, GPANK1, TRIM44, GIT1, TEFM, PRMT5, CNTN5, TPX2, ELAC1, RFT1, GC, KRTAP1-3, SETDB2, AP3D1, KCNMB4, PMS1, STOML2, POU5F1, STYX, METAP2, ARHGAP24, TOP6BL, SLC13A5, OR2AP1, SCRIB, LAX1, PGAP6, ICOSLG, OR6C68, ERH, NFKBIL1, PCGF5, IGSF21, CHCHD6, PGRMC2, SRD5A3, ALDH3A1, SPPL2A, LPCAT4, DYNC2LI1, EIF4A1, VIPR2, PAFAH1B2, RASGRF1, FAM161B, NINL, FLI1, ORMDL2, ACOT6, FHIP1A, SLC30A10, IQCH, ANKRD13B, POP1, KRTAP9-9, PDK2, ZNF707, TP53, DDX10, NKAPD1, PLPPR3, SOX5, C10orf90, METTL1, OR10G8, WTAP, DUS1L, AKAP1, FBXO36, LIMK1, FMNL2, ASPSCR1, ZNF766, SYT14, PALM3, OR6C1, YOD1, ANXA8, MCC, HDGFL1, CLASP2, PTPN21, C16orf95, HSPA4L, GK2, TMEM191C, ZZEF1, ELOVL5, LUC7L, SPP1, SLC47A1, IL11RA, GDF11, RBM25, BICC1, GRK7, MAPK15, KLHL11, MACIR, MOB1B, HECTD3, MISP, C19orf67, A3GALT2, HAPLN4, ZFYVE1, WRN, ADGRG7, SPDYC, DDAH2, DIS3L2, TMEM45A, ACTN1, PLEKHD1, LACTB2, ACYP2, DHFR, CARTPT, LRPPRC, BEST1, COL10A1, PTPRB, ZNF414, NEK5, C17orf58, FAM89B, RTN4RL1, IL2RB, EIF1AD, KSR2, CHRM4, BIN1, TMEM126A, NAA25, KY, PBX4, CIB4, GORASP2, ADAM12, TRPM7, CFH, MCF2L, TM6SF2, MAPRE1, HBM, ZNF774, MCAT, BMP2K, CDK4, S100A8, TMEM263, TSGA10IP, RAD51B, ACP1, CORT, IFT22, RHBDF1, GABRG3, ZNF496, TNIK, RALGPS2, CXCR1, SLC22A8, SNRNP25, ZNF639, NRBP2, PAX2, XAF1, LRRFIP1, OR6C4, FSTL3, MRPL49, CYC1, LITAF, CFAP299, LARS1, CHDH, OVOL1, FEM1C, HBEGF, RGPD6, TNFSF13, NDUFA13, AREL1, CCHCR1, KCNK7, ADAP2, CCDC166, TCL1B, KIF21B, SPAG9, SEC24C, ACTA2, PTHLH, HEATR4, PODNL1, CENATAC, GPAA1, CCDC51, KRT24, DNMBP, KCNJ5, RUBCN, SLC16A9, XKR4, OPN4, C1GALT1C1L, TXNRD3, SIPA1, FNDC3A, RFX1, NLN, PTDSS1, MFGE8, PNMA1, SAPCD1, CLCNKA, TNFSF12, TCP1, MAFK, PSMC3, NUCB2, ABCG8, CC2D1A, SORCS2, SF3B4, MBD2, GJD3, CAP1, PDE11A, MTDH, BCAT1, ZNHIT2, IL18, TMPRSS13, IL27RA, AGPS, TMED7-TICAM2, MUS81, RBMS1, NOP10, SACM1L, LIMS4, CCL25, CORO7-PAM16, TM9SF2, HECTD2, ZEB2, H2BC21, ARHGDIG, SH2D5, CFAP68, OR6C75, FILIP1L, FYTTD1, ZIC2, CDSN, SCPEP1, FXYD6, CRYL1, PEX2, MCHR2, KRTAP10-5, IGF2R, RBM4B, FTO, TRDN, CHRM5, GOLGA8A, SHISA6, MTCL2, CCDC17, FADS2, AKT3, KRTAP1-5, JUP, ACTR1B, HARBI1, TCOF1, GPBAR1, H4C14, VARS1, DHCR7, BOLA1, MUC22, TMEM17, PBK, DUSP16, GDF10, SMARCA4, ST3GAL6, RPS15A, HAAO, ZAP70, ZFHX4, OR6C6, FCHO2, MBD1, MARCHF10, COX4I2, NTMT2, JPH3, ATOSB, ZEB1, CLEC19A, ZBTB7C, RPTN, MAPRE3, CELF1, KNL1, CHPF2, OR6C76, KPTN, KAT6B, PPP4R3B, TP53I13, S100A7A, CXCL13, CCDC112, MPPED2, AXIN1, PSTPIP1, ARFGAP2, SYTL2, NPHP3, RAB40C, NCKAP5, LRRC3, NDST1, ZNF124, ELFN1, CCL27, TNRC18, DMTF1, BCL9L, UACA, RTN2, DLX5, KLF7, TRPM3, RAD51, SMAD2, NCAN, HOATZ, ADAMTS15, NRG3, CCR9, DRD3, POU2AF1, THOC3, ANGPTL5, SPTY2D1, KBTBD12, KRTAP9-1, ZC3H14, STIL, CIMIP2C, BORCS6, HSD17B6, DNMT3B, ADAMTS8, RGS8, OR10G4, SMC2, PLEKHH2, ITPKB, PC, SLC29A4, ODAD4, KCNMB3, ZNF281, BARX2, FIBCD1, RAB11B, SH2D7, CPNE1, ATG13, CTR9, SENP3, NIPAL2, PPP5C, SEMA5A, GRSF1, LRFN4, VPS51, EFNB3, SCARF1, SCD, TMA7, SNX30, MAD1L1, CCDC6, CSRNP1, CACNB4, CLCNKB, ADTRP, ALDH3A2, MRPS21, MGAT5B, DNAH10, CXCL12, BCO2, ARL14EP, KRT32, KRTAP12-1, CRTAP, DDX19B, ZNF677, DLX3, KDM4B, TMEM268, YPEL2, DNAJB5, CCDC91, AURKB, FAHD2B, RILPL2, TRPM2, ADGRF4, USP50, PSORS1C2, WDR81, ZNF835, AP5Z1, GATD3, ST6GALNAC2, TCHH, NOL4L, C9orf57, ATP7B, SCYL1, MADD, ZSWIM8, OR10X1, OPLAH, MIDEAS, ABCC8, CD63, SLC22A24, ACADM, BUB1, RUFY4, DPF2, KRTAP10-3, MPIG6B, SEMA4G, KRTAP10-4, ERP29, ADAMTS2, VASN, COMT, GATAD2A, AMBRA1, CYP27B1, VCPKMT, CXCR6, ALOXE3, ANKRD18B, KRTAP2-2, BCL2L11, ZNRF2, PPIE, KRTAP3-1, UTP3, BICRA, DDR2, KRTAP9-3, GLIS3, PGGT1B, SLC39A13, ZNF112, KRT19, PPP1R13L, TMBIM1, ABI3BP, PDE8A, ASB10, KAT7, SLC7A6, HS6ST1, ZNF347, NASP, PEAK1, LARP1B, GPATCH2, NOL11, SPATA31G1, LRMDA, IL21, GRIN2A, DCTN3, AAMP, DPY19L4, MYOZ1, COG6, ZFYVE19, REM2, ABHD17B, WNT8B, MEF2B, SGCA, KCNIP3, SVEP1, PYGB, TRIM49C, EHBP1L1, CENPS, BTBD3, SGTB, DDB2, RNASEL, ZIC5, FAM110C, CROCC, CNP, SHARPIN, ANKAR, CEP250, DNMT3L, FCF1, ZBTB17, PFKFB2, PDIA6, RAPGEFL1, TUBB, PDX1, SEC14L1, CDA, TUBGCP3, DPYSL5, BORCS8-MEF2B, CREBL2, TMEM174, THADA, CCDC70, TP53AIP1, CCL7, MRPL32, MRC1, SCARB2, IFIT1, HIF1AN, HNRNPK, ESRP2, TANC2, IFIT1B, RNASE1, GRIN2B, LRRTM1, KRTAP12-3, KAT5, KRTAP16-1, C1orf54, ALDH1A3, ARL5A, CNNM1, BPTF, CCL19, MARVELD2, CCL11, FOXO6, MPST, GNPNAT1, OSTN, UNC13A, IPO9, SLC25A28, LZTFL1, CNTNAP2, ENTPD5, ABHD12, FCAMR, DUSP26, KRTAP10-6, RPS25, CDKAL1, OPCML, MAPK4, COLQ, HBA2, KRT31, CCDC177, DRC1, NANOS3, KCNJ1, SMAD6, TMEM131, RPS6KA5, EFHB, CAB39L, IQSEC3, DOK6, OR6C74, EFCAB5, SCARA5, CLPTM1, TENT4B, EGR3, NUP214, DLG2, CAPN1, NTRK2, ZNF541, EFCAB8, ZCCHC14, IFRD1, CFAP53, MINPP1, APOC4, MAGOH, ADD2, MARCHF2, FOSL1, DNAJA3, RARA, MKNK2, ERCC2, DCC, PLET1, ATP6V1G2, ERGIC3, RAC3, TMT1B, PACSIN3, HP1BP3, BOD1, ZMAT4, PEX16, HSF5, FIBP, MBTD1, CD74, KRTAP4-2, TENT2, SLC7A6OS, GPR39, BPIFA2, ERLIN1, RNF7, C1orf115, ANKHD1, KRT9, HSP90AA1, MRPL28, H2AC20, TMEM260, TFG, WEE1, GPR21, EDDM3A, TSPAN3, PRMT7, TEKT5, ELMOD1, MPG, PRDM2, FAM43B, KRT15, JADE1, LRIG1, ZNF80, CTSH, MCPH1, KRTAP29-1, S100A7, DRC11L, NEK3, LARGE2, ADK, PDP1, ARMC6, WDFY2, MSTN, CSNK2B, CCDC8, MTFR2, AGAP5, UAP1, TOR1AIP2, SMIM17, MAK16, OR6P1, PTGR2, SART1, MIER2, CCDC92, OSGEPL1, FBXO31, TESK2, SCGB1D1, PITPNA, PAPLN, ACAN, SAMD14, NCAPD2, TMEM126B, RFXANK, RPN2, ALOX12B, ZCCHC2, SARNP, EIF6, TNFSF10, MRLN, SACK1C, KRT14, NEK10, KIRREL3, TRIM49, SMARCE1, KRTAP4-11, SPTBN2, CATSPER1, CCL1, GINS1, CLEC4F, HSPA1L, TRIM36, BTD, GDF5, BICDL1, PTPRN2, CAMK2N1, CHD4, ARID3C, LRRN2, PDE4B, CFHR4, IPO7, KCTD1, LEP, AP2A2, MORF4L1, PSMD14, KRTAP9-6, VGLL2, INSYN1, UTP18, UPK2, MAL, BORA, HTATIP2, ID1, PDCD6IP, EPPK1, TRAM1, SLC35G6, IBSP, ZNF462, IL12A, LRP10, MRPS5, MARK4, ATP1B3, TRAPPC13, ALG9, RGS3, ECM1, C15orf61, CAMSAP2, SYNPO2L, TBL1XR1, KRT13, RNASEH2C, VWA7, CHUK, SHBG, MFSD8, MED31, BMP8A, OPRD1, EXOC3L2, ELOA2, C1QTNF6, SMYD2, CEP164, TMED7, S100A3, ADORA1, HSPA1A, ING4, CAMKMT, C7orf25, ACY3, PNLDC1, TLN2, NADSYN1, KRTAP9-8, MUTYH, INO80, SLC8A2, ATP6V0A2, PAQR3, MRPL27, CTXN2, OTUD7B, YJEFN3, ZNF217, STK3, RGS11, LSM2, TAGLN, ARAP3, ATXN10, GPD2, PDE6D, FAM110B, MICA, ZNF362, ABHD18, OR10Z1, MAGI1, HACD3, GJD2, BMPR1A, ABCG2, EMC7, GGCT, OXCT2, DRAP1, NAT14, FAM131C, RUFY3, KRTAP4-3, NKX2-3, COX4I1, DCP1A, LAYN, MAS1, NDUFB8, BCLAF1, RASA2, CPN1, STAM2, LRRC45, PDZD7, HBQ1, TTLL11, CD68, CA14, ANAPC1, CFHR5, PRRX1, SIDT2, KRTAP12-2, KRTAP4-6, KMO, FKBP10, HPDL, RAD17, GHSR, PAM16, TANGO2, TF, HBZ, PER1, MDM4, MAU2, OR6C65, HM13, FIS1, KLC3, MARCHF9, B3GNT7, RGS6, CHRNB1, KRTAP10-2, TEX44, ESCO2, RBM14, MOB3A, PCLO, RAB3IL1, TOE1, KRTAP4-8, SPI1, NECTIN2, UBAP2, NDST2, KRT33A, MEPE, SOX15, COIL, NRDE2, CCDC66, TOR1AIP1, CCDC39, ADGRL1, MICB, P3H4, ABL1, AKR1A1, DDX55, TRIM23, MAP2K5, MFAP2, DSCAML1, FOXR1, EIF4G3, H2BC18, CUL5, DDX39B, PIK3CA, S100A2, RAB35, SDCBP, PNKD, KLF14, SYT17, RELL2, MRO, TRIM64, SCLT1, DOT1L, AVEN, SLC39A11, FSIP1, ZBED4, ATOH1, SLC25A45, PXDNL, GPR183, TLK1, CADPS, PHF11, REC114, GSE1, VWA5A, CDC6, OXR1, BACE1, KRTAP10-10, KRT17, COX5B, FCHSD1, ONECUT2, UBE3D, CMPK2, CTIF, PALM, FGFR2, ADAMTSL4, EYA2, ZNRD2, UQCC1, CENPA, CLYBL, ABHD16A, NMUR1, VRK2, PIGQ, CHI3L1, CWF19L1, TEAD1, FEZF2, BORCS8, CTNNA2, FCMR, MRPL18, NOD1, RBM12B, SEC16B, SNTG2, SLC22A6, GABRA5, NT5DC1, ACAT2, SYNE1, ALG11, DGKD, TMEM244, C11orf52, H2AC21, GDA, PRSS3, COL6A3, NME1, FAM124A, BCAS1, KCNS2, ARHGAP21, SCARA3, VWA8, ACSF2, PIGO, H2AC19, OR10G9, TMEM121B, METTL16, TAFA2, PROM2, BIK, RAPGEF1, LTBP3, OR10P1, QTMAN, FBXW12, CFAP221, VN1R4, RIMS1, SCGB2A1, H3C15, TANK, BMP8B, ELOC, MYEF2, GPBP1L1, NRG4, RSAD2, SRC, PDIA2, MAST2, DPYSL3, DIAPH1, FOXK1, STK32A, CCDC85B, ARHGEF19, C1GALT1, PHC2, SV2A, KRT38, ARVCF, PSMD6, ACOT2, PLA2G15, PTPN14, NUDT12, KATNAL2, DDIT4, ACBD5, ZNF2, FZD4, STRBP, MMD2, BANF1, OR6C70, RNASE6, DNAJC3, HOXD1, TMEM132D, NDFIP1, C6orf47, EME1, SYN3, NPTN, DMAC2L, RBM4, FANCC, TRIM64B, SLC6A13, TMEM266, MLNR, SCMH1, TRIT1, ANKRD36, AAGAB, ARL6IP1, MROH8, PCSK7, AGAP2, KRTAP9-4, IGFBPL1, C2CD5, ATP8A2, ME2, PIK3C2B, BAG6, FGF14, H3C14, OS9, SAMD1, ALKAL2, HAPLN3, MPDU1, GPR18, BPIFB3, GSX1, RNASEH2B, ASCC1, KLHDC4, NPFFR1, KRTAP1-1, ANO6, FXR2, MSH5, CALML5, PABPC4, ZNF665, IFIT5, WDR11, EIF4H, KRTAP10-8, KRTAP5-8, ERICH2, GAST, CALR, CSTPP1, ZNF610, MYO1C, CZIB, TXNDC17, PPM1N, PLXNB1, CLIC1, CEP72, PRKACA, NME4, SLC1A7, GADD45GIP1, CCDC170, LRRK2, SACK1F, PPA1, RGS16, CRY1, SBK2, TSSK6, MROH9, ATM, KCNA4, RBFOX1, ACOT1, BPIFB4, C15orf62, TMEM86A, MUC2, ABCC2, DAOA, ADGRV1, TOX, SLC39A12, PCNX3, ACAT1, NT5C1A, RHBDF2, KRTAP12-4, ZNF804B, PRKCD, FSHB, LOC101929601, ST6GALNAC1, C11orf65, ACSBG1, FBXW7, HNRNPM, RSRC1, ACCS, HIC2, NR2C2AP, CDC14B, PEX14, INHBB, PARP1, TSPEAR, NFASC, SUSD5, CACNA1S, DLX6, FANCL, PFN2, ABCG5, ITGA6, KRTAP4-7, TCHHL1, SLC7A5, ANAPC16, ACRBP, CACNA1D, LRRC4, PGBD4, EXPH5, RNF214, EIF1, DIXDC1, ANKRD28, YLPM1, CKM, NFXL1, CIART, IGH, HDAC3, ALDH1B1, TMEM252, VLDLR, WASF3, INAVA, XKR9, C3, SNRNP35, FCGR1A, VAMP2, RAB5A, LOC101929627, GPS1, CEACAM20, KIRREL1, CD2AP, WAC, DOCK2, SYCE2, HMHB1, BPIFB2, NHLRC4, FREY1, TRAPPC10, ATP11A, INTS6, TRIM77, KRT16, KLF12, CPOX, TMEM161A, DCAF15, SPAG4, POLR2A, PTBP2, SMAD3, TMEM182, PLEKHG1, KRTAP4-9, NPAT, CMSS1, SUGP1, FRMD8, TMEM243, PTPRF, PLD4, OR6C3, DUT, CPT2, ELAPOR2, KCNJ11, PIANP, SLC6A20, NTRK3, DNAH9, DUSP29, KRTAP4-1, RCBTB1, RBM14-RBM4, TTI2, DLL4, PDZK1IP1, ZFAND6, CIB2, PINK1, KRT37, GPR12, FLOT1, CYGB, NUP107, HPSE2, SLC39A9, C12orf56, SAMHD1, HEYL, RABGAP1, MANBAL, EDDM3B, CRLF3, CFHR1, MUL1, TTC14, ANKHD1-EIF4EBP3, ERCC1, MTMR11, LAMC3, TREX1, C20orf203, GOLGA8B, ASB13, OPN5, TIMM29, RUFY1, ZNF628, ATRIP, HAP1, APH1A, SIK3, NFIX, ZBTB35, RILP, NIT2, HSPA1B, GCHFR, PSMD7, CREM, RPP25L, OR6Y1, GUCY2D, EPHA2, COL1A1, BTG1, L3MBTL3, PSEN1, KRTAP4-12, USH2A, UCP3, SPATC1, C20orf173, COMMD7, ADGRL2, LY6G5B, FADS3, MTA3, FGF11, SHANK2, TMEM184A, AGAP9, RAD23A, GOT1, TEX14, DNAJB12, TOMM40, TAL1, KRT34, RNF122, SPECC1, MMP24, HBA1, TEX15, KRTAP10-1, CCDC88A, PFDN1, KRTAP3-2, TLK2, SAT2, TAMM41, RADIL, NAA11, DENND1A, SLC6A12, GALNT8, FADS1, SALL3, DCLRE1C, PRR23E, PIH1D2, GAB4, PREPL, DECR2, TNS4, AXIN2, ITGA7, LRP8, POLR1G, ATF7IP2, HACL1, NUTM1, GALT, PSMG3, KRTAP9-7, CILP2, YDJC, CTNNB1, LPAR1, PFKL, IFIT3, SFXN3, ORMDL1, TMEM70, ZNF235, MRPL43, INTS14, RGSL1, SYT2, SUV39H2, VWA5B1, ARPP21, MBOAT2, HDHD2, KRTAP4-4, HNRNPH1, ZNF180, RHOV, TXNRD2, PRLH, TST, PSMA2, THSD7A, NIM1K, AARS1, ARSG, ENSA, ATP6V1G1, LHFPL3, PEBP4, PTCHD3, ZNF410, KRT27, TAF9, DLEU7, RAPSN, SERPINF1, MAPK10, MUC6, BMP2, TIMM8B, MUC19, KMT5A, CCL21, UBAC2, CALM1, NAPA, SCAPER, SYVN1, FECH, IFFO1, MATN2, RFC3, MAP7, NACA, FBXO42, BLOC1S2, MMACHC, SLC4A4, FOSB, PCNX4, CPLANE2, MAD2L1, ST8SIA1, DNAL1, OR6C2, GINS2, TMEM171, USP8, NMUR2, SUSD6, ZNF143, SIGMAR1, TMPPE, C9orf85, TMPRSS6, PLPP4, MKLN1, TMEM107, KRT36, ANKRD27, ANGPTL1, PPP1R14D, CNTFR, LIN52, RREB1, PNPT1, PWP2, L2HGDH, LY6G5C, NSUN5, ALX4, UCP2, C4BPA, CORO7, NOL10, XCR1, NUMB, SSC5D, KRTAP10-11, ADAM7, TRAPPC4, TNFSF14, SLF2, MTERF2, PROX2, FH, PTPRR, ITGA3, SF3B2, ABLIM2, DNAJB13, FAU, ITPR2, OR10G7, CDON, RDH5, PTBP1, ATP1B2, ATP6V1C2, CCDC25, TYR, ZNF367, UGGT1, ADAMTS7, KIF14, FAM234A, C4BPB, GPR25, HSD17B3, UBXN2B, ATP2B4, CXCR5, POLA2, CREBZF, NME1-NME2, GLB1, PDE9A, SLC47A2, DST, UTS2B, UGGT2, TM7SF2, POLR3K, H2AC18, SEPTIN9, FRAS1, TTC28, POGLUT3, INCENP, WRAP53, GLCCI1, ANKK1, RNF113B, DIS3, RPS14, ZNF384, OXER1, LRP1, ZNF236, OR6X1, EXOSC6, KRTAP4-5, DDOST, COBL, RBP3, DGLUCY, SH3YL1, KIAA1217, SLC35F6, MCCD1, UROD, CFAP410, EFEMP2, LSMEM1, C6orf15, BBOF1, CXCR2, KICS2, C11orf68, KRT35, KRTAP9-2, CEP126, SLC4A9, INPP5K, RILPL1, MUSK, ADAMTSL1, AKAP19, ACCSL, CFAP36, TMEM67, UQCC2, SLC12A6, TTLL12, PAPSS1, TOX3, LDB3, SUN5, NGRN, DIAPH3, RNF149, NUCLEOLIN, KRT26, KRTAP10-9, ENTPD6, AMZ2, TBR1, FNBP1L, PIAS2, NOP2, MTMR4, TFAP2B, CAPN15, SOD2, PAPOLB, DLGAP1, ERBIN, AP4E1, IZUMO4, H3C13, ITGBL1, VCP, SIRPA, ZNF285, TSPAN31, RBM23, IER3, LNP1, CST6, PRIM1, NR1H3, TEX12, TLX1, OTOF, BPIFA3, UHRF1, CCL13, SMG1, GRINA, AFAP1, KPNA2, SNX32, IL20, MDC1, DGKZ, FRK, GFOD1, TRIM49D1, SPATA7, ISCA2, HPCAL4, IL10RA, SLC5A11, APOE, DENND5B, KIAA0753, YIPF2, PPT1, TOMM70, ATP8B4, STUM, FAM178B, INTS7, ACER3, NRXN3, UCK2, PRCD, PRMT3, MRC2, MAPKAPK5, PRAM1, CCDC83, KRTAP1-4, STK38L, TLDC2, CHST8, DRD2, TFAP2D, GDF2, EXOSC4, BTBD2, SEC31B, ACP2, CLDN15, SLC35D2, PDYN, CYP2J2, PKD2, SCTR, GLIS2, KCNK3, KRTAP5-9, KRT33B, PIBF1, CENPS-CORT, MYBPC3, SLC25A12, SOS2, RELA, ARNT2, RIMBP3C, CNTN1, EMC8, FOXD4L6, ARHGAP32, RTN1, ZNF623, COQ6, EFEMP1, ACLY, SLC43A2, LACTB, HES7, SLC25A42, MACROD2, MLPH, CRYAB, PTMA, NFE2L2, GRM5, SLC16A12, RIDA, APOC2, SDC2, CCL2
